Paper: PMC8173158
Source: Rummagene, which extracts columns of genes from supplementary tables. Genes are given as human symbols even where the study used another organism, and not in the table's order.

Column: fgene-12-657636.nxml--Gene_symbol
Caption: analysis by summarizing the betweenness in the aging acceleration differential network, as shown in **Table 6**  The top network markersTSC2ANGPTL1TMC1FLJ32011KLHL9RIMS3NDUFB8ASF1ATMEM42ZC3H10RALGPS2PCBP2NAT9C19orf37GBP2SLC25A16TCIRG1JMJD5QP-CC20orf75DPYSMEOX2FLJ42486MAS1LPPEF1GPHA2ADKSLC9A3KCNJ15CXorf2QRSL1PTPRSJAKMIP2MGC34647CDCA5FLJ43826PRKCDBPIGSF9SGCECBARA1C3DRP2ECDAMPD3ALDH1A3MAGEL2C4orf16ANXA13LOC51315C18orf43
Genes (43): ALDH1A3 GPHA2 KDM8 ANXA13 AP1AR TMC1 C3 PPEF1 DRP2 RIMS3 MICU1 IGSF9 MAS1L NAT9 AMPD3 JAKMIP2 ZC3H10 ANGPTL1 ADK DPYS PRELID3A LRRN4 RALGPS2 SLC9A3 KLHL9 ZNF428 PCBP2 NDUFB8 TMEM42 KCNJ15 QRSL1 SGCE TSC2 MEOX2 MAGEL2 CAVIN3 TCIRG1 PTPRS ECD GBP2 CDCA5 SLC25A16 ASF1A
